Paper: PMC10950659
Source: Rummagene, which extracts columns of genes from supplementary tables. Genes are given as human symbols even where the study used another organism, and not in the table's order.

Column: main.nxml-Table_4-Name
Genes (52): AKT1 ATM BAX BMI1 BRCA1 CCNA2 CCNB1 CCND1 CCNE1 CDK1 CDK2 CDK4 CDKN1A CDKN1B CDKN2A CDKN2B CHEK1 CUL1 CXCL8 E2F1 EP300 H2AX HDAC1 IL1A IL6 LMNA LMNB1 MAPK1 MAPK3 MDM2 MTOR MYC NANOG PCNA PLK1 PML POU5F1 RAD51 RB1 RBX1 RELA SERPINE1 SIRT1 SKP1 SOX2 SP1 SQSTM1 TERF2 TERT TGFB1 TP53 UBE2D1
